Gene lists read by software from the paper's tables and supplementary files (Rummagene). Names were converted to human gene symbols, whatever the organism studied; row order is not kept.

Genes (171): ABCB1 ABCC1 ADO AHR ANPEP B3GAT1 BCL2 BCL2L12 BCL6 BDNF BHLHE40 BSG BTLA CCR10 CCR2 CCR3 CCR4 CCR5 CCR6 CCR7 CCR8 CCR9 CD14 CD160 CD177 CD19 CD226 CD244 CD27 CD28 CD300A CD38 CD4 CD40 CD40LG CD44 CD52 CD69 CD7 CD70 CD84 CEACAM1 CR1 CRTAM CSF2 CTLA4 CX3CR1 CXCL13 CXCR1 CXCR2 CXCR3 CXCR4 CXCR5 DPP4 EBI3 ENTPD1 EOMES FAS FASLG FCGR1A FCGR2A FCGR3A FCRL3 FCRL6 FOXA1 FOXP3 GATA3 GZMA GZMB HAVCR2 HLA-G ICAM1 ICOS IFNG IFNGR1 IKZF2 IL10 IL12A IL12RB1 IL13 IL17A IL17RE IL1R1 IL1R2 IL2 IL21 IL22 IL23A IL23R IL25 IL26 IL2RA IL2RB IL2RG IL33R IL3RA IL4 IL5 IL6 IL6R IL6ST IL7R IL9 IRF4 ITGA1 ITGA2 ITGA2B ITGA4 ITGAE ITGAL ITGB1 ITGB2 ITGB7 IZUMO1R KIR2DL1 KIR3DL1 KIR3DL2 KLRB1 KLRC2 KLRD1 KLRG1 KLRK1 LAG3 LAMP1 LGALS9 LILRA2 LILRB4 LRRC32 MAPK14 MCAM MKI67 MS4A1 NRP1 NT5E PDCD1 PECAM1 PRDM1 PRF1 PTGDR2 PTGS2 PTK7 PTPRC PVR RORC SATB1 SELL SELP SELPLG SIGIRR SLAMF7 SLC2A1 SPI1 STAT3 TBX21 TFRC TGFB1 TIGIT TLR4 TLR9 TNF TNFRSF14 TNFRSF18 TNFRSF1B TNFRSF4 TNFRSF8 TNFRSF9 TNFSF11 TNFSF14 TNFSF8 VSIR ZBTB7B
Column: Table_2.xlsx-CD4Tcell_onelayer-Sheet_2_Marker_genes_in_CD4_T_cells_and_their_ARSs_and_absolute_GPL_scores_derived_from_microarray_and_RNA-Seq_data
Caption: Click here for additional data file

Genes (122): ABCC1 AGER B3GAT1 BCL2 BDNF BTLA CCL4 CCR10 CCR3 CCR4 CCR5 CCR6 CCR7 CD160 CD226 CD244 CD27 CD274 CD28 CD300A CD36 CD38 CD4 CD40LG CD44 CD69 CD96 CEACAM1 CRTAM CTLA4 CX3CR1 CXCR1 CXCR2 CXCR3 CXCR4 CXCR5 CXCR6 CYBB DPP4 ENTPD1 EOMES ERG EZH2 FAS FASLG FCGR3A FCRL6 FOXP3 GZMA GZMB GZMK HAVCR2 HLA-G HNF1A ICAM1 ICOS IFITM3 IFNG IL10 IL13 IL17A IL18R1 IL2 IL21 IL22 IL23R IL2RA IL2RB IL2RG IL33R IL3RA IL4 IL5 IL7R ITGA1 ITGA2 ITGA4 ITGAE ITGAL ITGAM ITGB2 ITGB7 KIR3DL1 KIT KLRB1 KLRC1 KLRC3 KLRD1 KLRG1 KLRK1 LAG3 LAMP1 LILRB1 LTB4R MCAM MKI67 MS4A1 MUC1 NCAM1 NCR3 NT5E PDCD1 PECAM1 PRDM1 PRF1 PTPRC RUNX3 SELL SELPLG SLC2A1 TBX21 TFRC TGFB1 TIA1 TIGIT TNF TNFRSF14 TNFRSF4 TNFRSF8 TNFRSF9 TNFSF14 XCL1
Column: Table_2.xlsx-CD8Tcell_onelayer-Sheet_3_Marker_genes_in_CD8_T_cells_and_their_ARSs_and_absolute_GPL_scores_derived_from_microarray_and_RNA-Seq_data
Caption: Click here for additional data file

Genes (110): A4GALT AICDA ANPEP BSG BST2 BTLA CCR10 CCR6 CCR7 CCR9 CD14 CD180 CD19 CD1C CD1D CD22 CD24 CD27 CD274 CD34 CD37 CD38 CD40 CD40LG CD44 CD5 CD52 CD6 CD69 CD70 CD72 CD79A CD80 CD86 CD93 CDK5R1 CLEC2D CR2 CSF2 CXCL13 CXCR3 CXCR4 CXCR5 DOCK8 DSG1 EBI3 EFNB1 ENTPD1 FAS FASLG FCER2 FCMR FCRL3 FCRL4 FCRL5 FOXP3 FUT4 GZMB HAVCR1 ICAM1 IL10 IL10RA IL13 IL17A IL1R1 IL1R2 IL21R IL25 IL2RA IL2RG IL33 IL5RA IL6 IL6R ITGAM ITGAX ITGB7 LEPR MCAM MME MS4A1 NCAM1 NT5E PDCD1 PRTN3 PTPRC PTPRJ PTX3 SDC1 SELL SLAMF1 SLAMF7 SP1 SPN SYK TBX21 TFRC TGFB1 TLR2 TLR4 TLR9 TNFRSF13B TNFRSF14 TNFRSF1B TNFRSF8 TNFSF11 TNFSF4 TNFSF9 WAS ZAP70
Column: Table_2.xlsx-Bcell_onelayer-Sheet_4_Marker_genes_in_B_cells_and_their_ARSs_and_absolute_GPL_scores_derived_from_microarray_and_RNA-Seq_data
Caption: Click here for additional data file

Genes (104): B3GAT1 CCL3 CCR10 CCR2 CCR4 CCR5 CCR7 CD160 CD2 CD226 CD244 CD27 CD300A CD33 CD34 CD38 CD4 CD52 CD69 CD7 CD83 CD8A CD9 CD96 CEACAM1 CTLA4 CX3CR1 CXCL10 CXCL11 CXCL9 CXCR1 CXCR2 CXCR3 CXCR4 CXCR6 DOCK8 EOMES FCGR3A FCRL6 GZMB GZMM HAVCR2 ICAM1 ICAM3 IFNA1 IFNG IL10 IL10RA IL13 IL15 IL2 IL22 IL2RA IL4 IL4R IL6R IL7R ITGA1 ITGA2 ITGA5 ITGAE ITGAM ITGAX ITGB2 ITGB7 KIR2DL1 KIR2DL2 KIR2DL3 KIR2DS1 KIR2DS4 KIR3DL1 KIT KLRB1 KLRC1 KLRC2 KLRD1 KLRG1 KLRK1 LAMP1 LILRB1 MKI67 MME NCAM1 NCR1 NCR2 NCR3 NT5E PDCD1 PRF1 PTPRC RORC SELL SEMA4D SH2D1A SLAMF7 SPN SYK TIGIT TNF TNFRSF9 TNFSF10 ULBP2 VEGFA ZBTB16
Column: Table_2.xlsx-NK_onelayer-Sheet_5_Marker_genes_in_NKs_and_their_ARSs_and_absolute_GPL_scores_derived_from_microarray_and_RNA-Seq_data
Caption: Click here for additional data file

Genes (83): ALPL ANPEP BGLAP CCL2 CCL3 CCL4 CCR1 CCR2 CCR5 CCR7 CCR9 CD14 CD163 CD180 CD1A CD2 CD209 CD244 CD274 CD33 CD34 CD38 CD4 CD40 CD55 CD63 CD68 CD80 CD83 CD86 CR1 CSF1R CSF2RA CX3CR1 CXCL8 CXCR2 CXCR3 CXCR4 DPP4 F2RL1 F3 FCER1A FCGR1A FCGR3A FUT4 HMMR IL10 IL10RA IL17A IL1B IL1R1 IL1R2 IL21R IL23A IL37 IL3RA IL6 ITGAM ITGAX LEPR MERTK MET MICA MRC1 NCAM1 NGFR NOD2 NT5E NUPR1 PDCD1LG2 PECAM1 PTPRC S100A9 SIGLEC1 SIRPA SLC2A1 TEK TLR2 TLR4 TNF TNFRSF1B TNFSF4 VSIR
Column: Table_2.xlsx-monocyte_onelayer-Sheet_6_Marker_genes_in_monocytes_and_their_ARSs_and_absolute_GPL_scores_derived_from_microarray_and_RNA-Seq_data
Caption: Click here for additional data file

Genes (2187): AAAS ABCA1 ABCA7 ABCB1 ABCC4 ABCF2 ABCF3 ABCG1 ABHD13 ABHD14B ABHD15 ABHD4 ABHD6 ABI3 ABT1 ABTB1 ABTB2 ACAA2 ACAP1 ACAP3 ACCS ACD ACP5 ACRBP ACSL1 ACSL4 ACSM3 ACSS1 ACTL6A ACTR1A ACY3 ADA ADA2 ADAM15 ADAM28 ADAM8 ADAP1 ADARB1 ADGRG5 ADNP2 ADPRH ADRB2 AEBP1 AEN AFF1 AFF3 AGPAT2 AGPAT3 AGPAT5 AGRN AHNAK AHR AICDA AIFM1 AIM2 AK4 AKAP1 AKAP12 AKAP8L AKT2 AKT3 ALAS1 ALDH16A1 ALDH1B1 ALDOC ALKBH7 ALOX5 ALPL AMFR AMPD3 ANAPC2 ANGPTL1 ANGPTL6 ANKFY1 ANKRD12 ANKRD13D ANKRD33B ANKZF1 ANO6 ANTKMT ANTXR2 ANXA1 ANXA4 AP1B1 AP1G2 AP1M1 AP1S1 AP1S2 AP2B1 AP3M2 APEH APEX2 APH1A APOBEC3B APOBEC3D APOL1 APOL2 APOL6 APP AQP3 ARAP2 ARFIP2 ARHGAP17 ARHGAP18 ARHGAP21 ARHGAP24 ARHGAP27 ARHGAP31 ARHGEF3 ARID1A ARID3A ARID4A ARID5A ARL16 ARL2 ARL4A ARL4C ARL4D ARL8A ARMH1 ARNT ARPP21 ARRB2 ARRDC1 ARRDC2 ARRDC4 ARSA ASB13 ASB2 ASB6 ASB8 ASCC3 ASF1A ASF1B ASPM ATAD2 ATAD3A ATAD3B ATF3 ATF5 ATG13 ATG16L2 ATL3 ATP1B1 ATP5MC1 ATP6V1D ATP8B2 ATXN2L ATXN7L3 AUH AURKA AURKB AUTS2 B3GALT6 B3GAT3 B3GNT7 B4GALT5 B4GALT6 BACH2 BAIAP3 BAK1 BAP1 BARD1 BATF BATF3 BAX BAZ2A BBC3 BBLN BCAR3 BCAS4 BCAT1 BCKDK BCL2 BCL2L1 BCL2L12 BCL3 BCL7A BCL7B BCL9L BCOR BCR BHLHE22 BHLHE40 BHLHE41 BID BIK BIN2 BIRC5 BLK BLTP3B BLVRA BLVRB BMF BMPR2 BNIP3 BORCS5 BPGM BPNT1 BRAF BRCA1 BRI3BP BRIX1 BRWD1 BTBD2 BTBD3 BTG3 BTLA BTN3A2 BTN3A3 BTNL9 BUB1 BUB1B BYSL C11orf21 C11orf68 C12orf75 C16orf54 C18orf21 C1D C1GALT1C1 C1orf115 C1orf162 C1orf56 C2orf68 C5AR1 CA2 CABIN1 CAD CADM1 CALCOCO1 CALHM6 CALU CAMK1D CAMKK2 CAMP CAPN1 CAPN2 CARD16 CARM1 CARMIL1 CARMIL2 CARNS1 CASP1 CASP7 CAVIN2 CBLL1 CBLN3 CBR1 CBR3 CBX6 CCDC107 CCDC117 CCDC124 CCDC137 CCDC191 CCDC28B CCDC47 CCDC51 CCDC85B CCDC86 CCDC88A CCDC88C CCDC9 CCL17 CCL22 CCL4 CCL5 CCM2 CCNA2 CCNB1 CCNB2 CCND2 CCNF CCNT1 CCR1 CCR2 CCR7 CCR9 CCT5 CD151 CD1A CD1C CD1D CD2 CD200 CD200R1 CD226 CD27 CD274 CD2BP2 CD300A CD38 CD58 CD70 CD72 CD80 CD84 CD86 CD9 CD96 CDC20 CDC27 CDC45 CDC50A CDC6 CDCA2 CDCA4 CDCA5 CDCA7 CDCA8 CDK1 CDK10 CDK16 CDK2 CDK2AP2 CDK5R1 CDK6 CDK9 CDKAL1 CDKN1A CDKN1C CDKN2AIP CDKN2C CDKN2D CDKN3 CDT1 CDYL CEBPB CEBPD CEMIP2 CENPE CENPF CENPH CENPM CENPT CENPV CENPW CEP55 CFAP73 CH25H CHAC1 CHAC2 CHAF1A CHCHD1 CHD3 CHDH CHI3L2 CHIC2 CHLSN CHPF CHPF2 CHPT1 CHRAC1 CHST11 CHST12 CHST2 CHTF18 CIITA CIMAP1B CIRSR CISH CITED2 CIZ1 CKAP2 CKAP4 CKAP5 CKLF CKS1B CKS2 CLC CLCF1 CLCN6 CLDN15 CLEC2B CLEC2D CLEC4A CLEC7A CLMB CLN6 CLN8 CLP1 CLPP CLPTM1 CLTB CLU CMAS CMPK2 CMTM3 CNN3 CNR1 CNR2 COBLL1 COCH COG4 COL19A1 COL4A3 COL4A4 COL9A2 COMMD1 COMMD9 COPS7A CORO1B CORO1C CORO2B COX15 CPA3 CPNE5 CPOX CPSF1 CPT1A CR1 CR2 CREB3 CREB3L2 CREM CRTC2 CRTC3 CRY2 CRYZ CSF1 CSF1R CSGALNACT1 CSNK1E CSRNP2 CST3 CST7 CSTF2 CSTF2T CTDP1 CTH CTNND1 CTNS CTSA CTSC CTSD CTSG CTSO CTSW CTSZ CTTN CWC25 CWF19L1 CWF19L2 CX3CR1 CXCL10 CXCL13 CXCL16 CXCL2 CXCL8 CXCL9 CXCR3 CXCR5 CXorf65 CYB561D2 CYB5B CYB5D1 CYP1B1 CYP20A1 CYRIA CYSLTR1 D2HGDH DAAM1 DAP DAPK1 DBF4 DBNDD1 DCAF12 DCAF15 DCAF7 DCAF8 DCPS DCTN5 DCXR DDB1 DDB2 DDIT3 DDT DDX11 DDX23 DDX3Y DDX49 DDX60 DEK DELE1 DENND3 DENND5A DERL3 DEXI DGKQ DGKZ DHCR24 DHFR DHRS3 DHRS9 DHX30 DHX37 DHX38 DHX40 DHX58 DIPK1B DIPK2A DLGAP5 DLL1 DMAP1 DNAH1 DNAJA4 DNAJB4 DNAJC4 DNAJC5 DNASE1 DNASE1L3 DNASE2 DNM2 DNMBP DNTTIP1 DOK2 DOP1B DOT1L DPAGT1 DPEP2 DPM2 DPM3 DPP3 DPYSL2 DRAM1 DRAP1 DSP DST DSTN DTL DTX1 DTX3L DTX4 DUS3L DUSP1 DUSP10 DUSP16 DUSP2 DUSP23 DUSP4 DUSP5 DUSP6 DUSP8 DVL1 DYM DYNC2I2 DYNLL2 DYRK2 E2F1 E2F2 E2F8 EBF1 EBI3 EBP ECE1 ECH1 ECSIT EDC3 EDC4 EEIG1 EFEMP2 EFHD2 EGR1 EGR2 EGR3 EHBP1L1 EHD3 EHD4 EI24 EIF1AY EIF2AK2 EIF2B3 EIF4EBP1 ELAC2 ELANE ELF4 ELK1 ELK3 EMD EME1 EME2 EMG1 EML2 EML6 ENC1 ENO2 ENPP4 ENTPD1 ENTPD6 ENTR1 EP400 ERAL1 ERAP1 ERF ERG28 ERMN ERMP1 ESPL1 ETHE1 ETV6 EXOC2 EXOSC4 EXOSC5 EYA3 EZH2 F13A1 F5 FAAP100 FABP5 FADS3 FAM111B FAM117B FAM174C FAM193B FAM43A FAM76A FAM78A FANCA FANCG FANCI FARS2 FARSA FAS FASN FBXO41 FBXO6 FBXW5 FCER1A FCER1G FCER2 FCF1 FCGR2B FCGRT FCHO1 FCN1 FCRL1 FCRL3 FCRL4 FDXR FEM1B FEM1C FEN1 FGD3 FGD6 FGFR1OP2 FGL2 FGR FHIP1B FHOD1 FHOD3 FKBP2 FKBP4 FKBP5 FKBP8 FLNA FLNB FMNL1 FMNL3 FN3KRP FNIP1 FOS FOSB FOSL2 FOXM1 FOXP4 FPGS FPR1 FRAT2 FSCN1 FUCA1 FURIN FUT8 FYN FZR1 G0S2 G6PD GAB1 GAB2 GABARAPL1 GABPA GABPB1 GADD45A GADD45GIP1 GALNT10 GALNT2 GALNT3 GALT GANAB GAPT GAS2 GAS7 GATD1 GATM GBA2 GBF1 GBGT1 GBP1 GBP2 GBP4 GBP5 GCDH GCHFR GCM1 GCNT1 GEMIN7 GEN1 GET3 GFPT1 GIGYF1 GIMAP2 GIMAP7 GINS2 GLCCI1 GLDC GLIPR2 GLRX5 GLUL GMCL1 GMEB2 GMNN GMPPA GMPR2 GNA15 GNB2 GNB4 GNG11 GNG8 GNL3L GNLY GNPTAB GNPTG GOLGA2 GOLGA8B GOLPH3L GON7 GOT1 GP9 GPD2 GPHN GPM6A GPN3 GPR132 GPR137B GPR146 GPR15 GPR160 GPR174 GPR18 GPR183 GPR65 GPR82 GPRC5D GPS1 GRAMD4 GRAP2 GRINA GRIPAP1 GRK2 GRK3 GRWD1 GSDMB GSDMD GSR GSS GTSF1L GUF1 GYS1 GZMB GZMH H1-0 H1-1 H1-10 H1-2 H1-3 H1-4 H1-5 H2AC11 H2AC13 H2AC14 H2AC15 H2AC16 H2AC17 H2AC25 H2AC4 H2AC6 H2AC8 H2AX H2BC14 H2BC21 H2BC3 H2BC5 H2BC9 H3C10 H3C11 H3C2 H3C3 H3C7 H3C8 H4C11 H4C13 H4C2 H4C3 H4C5 H4C8 HADH HAUS1 HBB HCCS HCFC1 HCK HCST HDAC5 HDAC7 HDC HEG1 HEMK1 HERC5 HERC6 HES1 HES4 HEXD HHEX HIKESHI HINT2 HINT3 HIPK1 HIPK2 HIVEP1 HJURP HK2 HLA-DQA1 HLA-DQB2 HLTF HMBOX1 HMGA1 HMGCR HMGN5 HMMR HMOX1 HNRNPUL2 HOPX HPF1 HPS1 HPS6 HRAS HS2ST1 HSCB HSDL2 HSF2 HSPA6 HSPB1 HTATIP2 HTR3A HTT HYOU1 ICAM1 ICAM2 ICOSLG ID1 ID2 ID3 IDH1 IDUA IFI27 IFI35 IFI44 IFI44L IFI6 IFIH1 IFIT1 IFIT2 IFIT3 IFIT5 IFITM1 IFITM3 IFRD1 IGFBP4 IGLL1 IKBKE IKZF2 IKZF5 IL10 IL12RB1 IL13RA1 IL17RB IL18BP IL1B IL21R IL2RA IL2RB IL4I1 IL4R IL6 IL6R IL6ST IL7 ILRUN IMPDH1 INAFM1 INCENP INF2 ING4 INO80B INPP4A INPP5B INPP5E INPPL1 INSR INTS1 INTS3 INTS6 INTS7 IP6K1 IPCEF1 IQCN IQGAP2 IQSEC1 IRAK4 IRF2 IRS2 ISG15 ISOC1 ITCH ITGA2B ITGA5 ITGAM ITGAX ITGB3 ITGB7 ITM2A ITM2C ITPKB ITPR1 ITPR2 ITPRIP JAK2 JAZF1 JMY JUN JUNB JUP KANK2 KAT2A KBTBD8 KCNA3 KCNAB2 KCNH8 KCNIP2 KCNK6 KCNN3 KCNN4 KCTD5 KDM1A KDM1B KDM3B KDM5C KDM5D KDM6A KEAP1 KIF11 KIF15 KIF18B KIF20A KIF20B KIF21A KIF21B KIF22 KIF2C KIFAP3 KIFC2 KLF10 KLF11 KLF16 KLF2 KLF3 KLF4 KLF9 KLHL14 KLHL15 KLHL6 KLK1 KMO KNTC1 KRI1 KSR1 L3MBTL3 LACTB LAGE3 LAMC1 LAMP3 LARGE2 LARP4B LAX1 LBH LCK LCMT1 LCN8 LCP2 LDB1 LDLR LEMD2 LENG8 LEO1 LEPROTL1 LETM1 LFNG LGALS1 LGALS3 LGALS3BP LGALS9 LGMN LHFPL2 LHPP LIG1 LIG4 LILRB2 LIMA1 LIMD1 LIMK2 LIMS1 LIX1 LLPH LMBR1L LMNA LMNB1 LMNB2 LMO2 LONP1 LOXL2 LPAR5 LPAR6 LPCAT1 LPGAT1 LRP8 LRRC14 LRRC18 LRRC32 LRRC40 LRRC41 LRRK1 LRRK2 LSM7 LSR LSS LTA LTF LY6E LY9 LY96 LYL1 LYSMD2 LYST LYZ LZTR1 MACROD2 MAD2L1BP MAD2L2 MAF1 MAFB MAFF MAFG MAGEF1 MAGOH MAL MAN1A1 MAN1B1 MAN2C1 MANEA MANF MAP2K7 MAP3K3 MAP3K5 MAP4K3 MAP4K4 MAP7D1 MAPK13 MAPK8IP3 MAPKAP1 MAPKAPK3 MARCHF1 MARCHF2 MARCHF3 MARCHF9 MARCKS MAST2 MASTL MATCAP1 MAVS MBD3 MBOAT1 MCM3 MCM4 MCM6 MCM8 MCOLN2 MCRIP2 MCTP2 MED11 MED23 MED24 MED27 MED30 MED31 MED8 MEF2D MEGF6 MEI1 MELK METRNL METTL13 METTL26 MFHAS1 MFN2 MGAT3 MGAT4B MGLL MIB1 MIB2 MICAL3 MID1IP1 MIDN MIF MIIP MIX23 MKI67 MLEC MLXIP MME MMP7 MMP9 MND1 MNDA MOGS MOV10 MOXD1 MPDU1 MPEG1 MPG MPO MPV17 MPZL3 MRNIP MRPL12 MRPL13 MRPL15 MRPL17 MRPL2 MRPL21 MRPL22 MRPL23 MRPL24 MRPL27 MRPL34 MRPL4 MRPL40 MRPL44 MRPL55 MRPL58 MRPS11 MRPS12 MRPS14 MRPS18C MRPS23 MRPS25 MRPS26 MRPS33 MRPS34 MRTFA MS4A3 MS4A7 MSH2 MSL2 MT1E MT1F MT1G MT1X MT2A MTFMT MTFP1 MTHFD1L MTHFR MTSS1 MUL1 MX2 MXD4 MXI1 MYADM MYB MYBBP1A MYBL1 MYBL2 MYBPC2 MYC MYL9 MYO15B MYO1C MYO1E MYO1F MYO6 MYO7B MYSM1 MZF1 MZT1 N4BP3 NAA40 NAB2 NAF1 NAGA NBEAL2 NCAPD2 NCAPD3 NCAPG NCAPG2 NCAPH NCAPH2 NCF2 NCKAP1L NCKIPSD NCOA5 NCOA7 NCOR2 NDC80 NDOR1 NDRG1 NDRG3 NDUFA7 NDUFA8 NDUFAF1 NDUFAF2 NDUFAF4 NDUFS7 NECTIN1 NEIL1 NEIL2 NEK1 NEK6 NEK8 NEMP1 NENF NET1 NFE2 NFIL3 NFKB2 NFKBID NFKBIE NFRKB NFYA NIBAN1 NIBAN3 NICN1 NICOL1 NINJ1 NIP7 NIPAL2 NIPAL4 NIPSNAP3A NLRC5 NLRP1 NLRP4 NME3 NME4 NOC4L NOP2 NOPCHAP1 NOTCH1 NPAT NPM3 NPRL2 NR1D2 NR4A1 NR4A2 NR4A3 NRARP NRGN NRIP1 NSD1 NSMCE1 NSUN4 NT5C NT5DC2 NT5E NUCB1 NUCB2 NUDT1 NUDT15 NUDT16L1 NUDT18 NUDT19 NUDT2 NUDT22 NUDT4 NUDT5 NUF2 NUP155 NUP188 NUP205 NUP58 NUP93 NUS1 NUSAP1 NUTF2 NXT1 NXT2 OAS1 OAS2 OAS3 OASL ODF2 OGDH OGFOD1 OGFR OPN3 OPTN ORAI1 ORMDL3 OSBPL10 OSBPL7 OSGEP OSM OSTM1 OTUD1 OTULIN OXNAD1 OXSM OXSR1 OXTR P2RX1 P2RY12 P2RY14 P4HA1 P4HA2 P4HB P4HTM PABPC1L PAFAH1B3 PAG1 PAK1 PAK1IP1 PANX1 PAOX PAPSS1 PARD3 PARM1 PARP15 PARP4 PARP9 PARVB PASK PATJ PATL2 PATZ1 PBK PBX3 PBXIP1 PCDH9 PCGF1 PCIF1 PCLAF PCSK7 PDAP1 PDCD5 PDE4B PDE6D PDGFD PDIA4 PDLIM7 PDXK PDZD11 PEG10 PELP1 PER1 PES1 PEX5 PF4 PFAS PFKFB4 PFKL PGAP6 PGD PGGHG PGM1 PGRMC1 PGS1 PHACTR1 PHAX PHF10 PHF19 PHGDH PHKA2 PHPT1 PHRF1 PI4K2B PIAS4 PICALM PIF1 PIGA PIGH PIK3CA PIK3CD PIK3CG PIK3IP1 PIK3R5 PILRA PIM1 PIN1 PIP5K1B PISD PITPNM1 PKN1 PLAAT2 PLAAT4 PLAC8 PLAUR PLCG1 PLD3 PLD4 PLEC PLEKHG1 PLEKHG2 PLEKHM2 PLEKHO1 PLEKHO2 PLIN2 PLK1 PLK2 PLK3 PLOD1 PLXNB2 PLXNC1 PMEPA1 PMVK PNKD PNKP PNO1 PNP PNPLA2 POFUT4 POGZ POLA1 POLD1 POLD4 POLE POLH POLM POLR1B POLR1C POLR1E POLR1F POLR2D POLR2E POLR3K POLRMT PON2 POP7 POT1 PPARD PPBP PPDPF PPFIA4 PPFIBP2 PPIH PPIL1 PPIL2 PPIL4 PPM1D PPM1M PPP1R12C PPP1R14A PPP1R14B PPP1R15A PPP1R8 PPP1R9B PPP3R1 PPP6R2 PRAG1 PRC1 PRDM1 PRDM15 PRDX2 PREX1 PRF1 PRKAR2B PRKCD PRKCE PRKCH PRKDC PRKX PRMT2IP PRMT5 PRMT6 PRPF19 PRPF4 PRR12 PRR7 PSAT1 PSENEN PSMD3 PSMG1 PSMG3 PSTPIP1 PTAFR PTCRA PTGDS PTGER4 PTGES2 PTGIR PTGS1 PTMS PTOV1 PTP4A3 PTPN12 PTPN22 PTPN23 PTPN7 PTPRJ PTPRS PUDP PUS1 PWWP2B PYCARD PYCR1 PYCR2 PYGO2 PYHIN1 PYM1 QPCT QPRT QTRT1 R3HCC1 RAB12 RAB13 RAB1B RAB20 RAB31 RAB33A RAB37 RACGAP1 RAD50 RAD51AP1 RAD54L RAG1 RALBP1 RALGDS RANGAP1 RAP1GAP2 RAPGEF5 RARA RARS1 RASA3 RASAL3 RASGEF1B RASSF4 RASSF6 RASSF7 RAVER1 RBBP5 RBKS RBM14 RBM18 RBM19 RBM42 RBPMS2 RCAN3 RCBTB2 RCC1 RCCD1 RDX REC8 RECQL4 REEP3 REL RELB RELL1 REXO1 RFC2 RFC4 RFC5 RFLNB RFWD3 RFX3 RFXANK RGS1 RGS10 RGS13 RGS14 RGS16 RGS18 RGS2 RHBDD2 RHEX RHOB RHOBTB2 RHOC RHOT2 RIDA RIGI RIMKLB RIMS3 RIN3 RIPK1 RIPK2 RIT1 RNASE6 RNASEH2A RNASEH2C RND1 RNF11 RNF126 RNF141 RNF144B RNF166 RNF181 RNF19B RNF207 RNF213 RNF26 RNFT1 RNGTT RNPEPL1 ROBO1 RPA3 RPE RPF2 RPL39L RPRD1B RPS4Y1 RPS6KA5 RRAGD RRBP1 RRM2 RRP1 RRP12 RRP9 RRS1 RSAD1 RSAD2 RTL8C RUSF1 RUVBL1 RUVBL2 S100A11 S100A12 S100A4 S100A6 S100A8 S100A9 S1PR1 S1PR2 S1PR4 SAMD1 SAMD9 SAMD9L SAMHD1 SAMSN1 SAP30 SCARB1 SCARB2 SCCPDH SCD SCMH1 SCO2 SCRN2 SCYL1 SDC1 SDF2L1 SDF4 SDHAF1 SDHB SDK2 SEC24A SEC24D SEC31B SELENOM SELENOT SELPLG SEMA4A SEMA4B SEMA4C SEMA4D SEMA7A SEPTIN10 SEPTIN11 SERPINA1 SERPINA9 SERPINB6 SERPINI1 SERTAD1 SERTAD3 SESN1 SESN2 SESN3 SESTD1 SETBP1 SETD1A SF3A2 SF3B4 SFI1 SFMBT2 SFT2D2 SFXN1 SFXN4 SGK1 SGO2 SGPP1 SGPP2 SH2B1 SH2B3 SH2D3C SH3BGRL2 SH3BP2 SH3GL1 SH3GLB2 SH3TC1 SHCBP1 SHISAL2A SIAH2 SIDT1 SIGIRR SIGLEC10 SIGLEC6 SIGMAR1 SIK1 SIK3 SIL1 SIN3B SIPA1 SIPA1L3 SIRAL2 SIRPA SIT1 SIVA1 SKAP1 SKI SKIL SLA SLA2 SLAIN1 SLAMF1 SLAMF6 SLAMF7 SLC11A1 SLC12A6 SLC12A7 SLC12A8 SLC12A9 SLC15A2 SLC15A3 SLC16A1 SLC16A3 SLC17A9 SLC19A2 SLC1A5 SLC23A2 SLC24A1 SLC25A1 SLC25A23 SLC25A29 SLC25A37 SLC25A39 SLC25A42 SLC26A6 SLC29A1 SLC2A4RG SLC2A5 SLC2A6 SLC30A1 SLC35B1 SLC37A1 SLC38A10 SLC38A11 SLC38A5 SLC39A8 SLC3A2 SLC41A1 SLC43A2 SLC43A3 SLC44A1 SLC48A1 SLC49A4 SLC4A7 SLC5A6 SLC61A1 SLC66A3 SLC75A1 SLC7A5 SLC9A7 SLC9A8 SLC9D1 SLCO4A1 SMAD3 SMAD7 SMARCD1 SMC2 SMG5 SMIM29 SMPD2 SMURF1 SNRNP40 SNTB1 SNX10 SNX18 SNX19 SNX25 SNX8 SNX9 SOAT1 SOCS1 SOCS2 SOCS3 SOD2 SORL1 SOX4 SOX9 SP3 SPAG4 SPAG5 SPARC SPART SPATA20 SPATA2L SPATS2 SPC24 SPI1 SPIB SPN SPOCK2 SPPL2B SPRED2 SPRY1 SPRY2 SREBF1 SREBF2 SRF SRM SSBP2 SSBP3 SSBP4 SSH2 ST14 ST3GAL1 ST3GAL2 ST6GALNAC4 STARD4 STAT4 STIM1 STIP1 STK38L STK39 STK40 STMN1 STMN3 STN1 STRADB STRN3 STT3A STX11 STXBP2 STYX SUPT6H SUSD3 SVBP SVIP SWAP70 SYAP1 SYMPK SYNGR3 SYNPO SYT11 TACC3 TADA3 TAF12 TAF13 TAF1C TAGLN TAMALIN TAPBPL TARS2 TASL TBC1D4 TBC1D9 TBC1D9B TBCC TBCD TBCE TBX21 TCEAL8 TCFL5 TCIRG1 TCL1A TCOF1 TCP11L2 TECR TELO2 TENT5A TESC TESK1 TESK2 TFDP2 TFEC TGFB1 TGIF1 TGS1 THAP5 THAP7 THOC6 THOP1 THYN1 TIAM1 TIGAR TIMELESS TIMM13 TIMM17B TIMM22 TIMP1 TIPARP TIPE2 TJP2 TK1 TLCD3A TLE1 TLE5 TLN1 TLR6 TLR7 TLR9 TM9SF4 TMBIM1 TMED7 TMEM106A TMEM106C TMEM107 TMEM127 TMEM129 TMEM140 TMEM14A TMEM156 TMEM160 TMEM175 TMEM185B TMEM203 TMEM216 TMEM263 TMEM268 TMEM273 TMEM38B TMEM60 TMEM63A TMEM71 TMEM88 TMUB1 TMUB2 TNFAIP2 TNFRSF10B TNFRSF10D TNFRSF13B TNFRSF13C TNFRSF17 TNFRSF18 TNFRSF1B TNFRSF4 TNFSF10 TNFSF4 TNFSF9 TNK2 TNKS2 TOE1 TOMM5 TOP2A TOP6BL TOR1AIP2 TOX TOX2 TP53BP2 TP53I13 TP53INP2 TPCN1 TPCN2 TPST1 TPST2 TPX2 TRABD TRAF1 TRAF4 TRAF5 TRAM2 TRAPPC14 TREML1 TREML2 TRIB1 TRIB2 TRIB3 TRIM14 TRIM22 TRIM32 TRIM5 TRIP10 TRMT1 TRMT2B TRMT61A TRMU TROAP TRPT1 TRPV2 TRUB2 TSC22D4 TSEN15 TSEN54 TSLIG1 TSLIG3A TSPAN13 TSPAN32 TSPO TSPYL4 TTC31 TTC33 TTC39C TTC7A TTC9 TTF2 TTI1 TTLL12 TTN TTYH3 TUBB1 TUBB2A TUBB2B TUBB6 TUBG1 TUBGCP6 TWF2 TWSG1 TXNDC11 TXNDC17 TYMP TYMS TYROBP U2AF1L4 UAP1 UAP1L1 UBA5 UBASH3B UBE2C UBE2D4 UBE2M UBE2O UBE2S UBE2T UBE3C UBIAD1 UBL3 UBL7 UBQLN4 UCHL1 UGT2B17 UGT8 UHRF1 ULBP2 ULK1 UNC119 UNC93B1 UNG UQCRC1 USE1 USP18 USP28 USP39 USP9Y UST UTP11 VAMP2 VAMP5 VASP VAT1 VAV3 VCL VDR VEGFA VHL VNN2 VPREB1 VPREB3 VPS13B VPS18 VPS25 VPS26A VPS37B VPS39 VPS41 VSIR WASF1 WDFY2 WDR27 WDR47 WDR48 WDR5 WDR76 WDR81 WDR90 WDR91 WEE1 WHRN WNT10A XAB2 XAF1 XBP1 XPO7 XYLT1 YARS2 YEATS2 YEATS4 YIF1A YIF1B YIPF2 YIPF3 YIPF5 YJU2 YJU2B YKT6 YPEL2 YPEL3 ZBED1 ZBED2 ZBED6 ZBP1 ZBTB16 ZBTB17 ZBTB20 ZBTB32 ZBTB38 ZBTB43 ZC3H12A ZC3H12C ZC3H7B ZC3HAV1L ZC3HC1 ZDBF2 ZDHHC16 ZDHHC18 ZDHHC20 ZDHHC21 ZDHHC7 ZDHHC8 ZEB2 ZFAND2B ZFAND3 ZFAT ZFY ZMAT1 ZMYM3 ZNF10 ZNF101 ZNF12 ZNF134 ZNF138 ZNF14 ZNF165 ZNF184 ZNF256 ZNF267 ZNF32 ZNF335 ZNF33A ZNF384 ZNF460 ZNF468 ZNF571 ZNF580 ZNF581 ZNF589 ZNF598 ZNF608 ZNF639 ZNF654 ZNF669 ZNF675 ZNF703 ZNF740 ZNF775 ZNF83 ZNFX1 ZNRD2 ZNRF2 ZWINT ZXDB ZYX ZZEF1
Column: Table_4.xlsx-Bcell-Sheet_3_A_list_of_highly_plastic_genes_with_polarized_expression_in_B_cells
Caption: Click here for additional data file

Genes (1256): A2M ABCA2 ABCF3 ABHD14A ABHD14B ABHD15 ABL1 ABTB1 ACCS ACIN1 ACOT7 ACP5 ACSL1 ACSL4 ACTL6A ACVR2A ADAM19 ADAMTS1 ADAMTS10 ADGRG1 ADGRG3 ADISSP ADNP2 AFAP1L2 AGA AGPAT4 AGTRAP AHI1 AHR AIF1 AKAP8L AKR1C3 AKT1 ALAS1 ALDH18A1 ALDH2 ALDOC ALG2 ALKBH7 AMFR ANKRD12 ANKRD9 ANKZF1 ANTKMT AP1S1 AP2B1 APBA2 APBB1 APEX2 APH1A APOBEC3B APOL1 APOO AREG ARG2 ARHGAP18 ARHGEF1 ARID2 ARID3B ARID5A ARID5B ARL6IP6 ARPC1A ARRB1 ARRB2 ARV1 ASB2 ASB6 ASCL2 ASF1A ASF1B ASPM ATAD2 ATAD3B ATF3 ATG16L1 ATG16L2 ATG9A ATIC ATOX1 ATP1B1 ATP2A3 ATP8B4 ATP9A ATXN2L ATXN7L3 AURKA AURKB AVPI1 AXIN1 B3GALT6 B3GAT1 BAG3 BARD1 BASP1 BAX BAZ2A BBLN BCL2A1 BCL2L1 BCL2L12 BCL7B BCL7C BCOR BCR BEX2 BICDL1 BID BIN1 BIRC5 BLTP2 BLVRB BNIP1 BNIP2 BNIP3 BOK BOLA3 BORCS6 BUB1 BUB1B C11orf68 C15orf61 C1orf162 C1orf21 C1orf56 C3AR1 C5AR1 CABIN1 CALCOCO1 CALHM6 CAMP CAPG CAPN1 CARHSP1 CARNS1 CASP7 CBR1 CBR4 CBX7 CCDC117 CCDC28B CCDC47 CCDC82 CCDC85B CCL1 CCL20 CCL22 CCNB1 CCNB2 CCNF CCR1 CCR2 CCR5 CCR7 CCR9 CD1C CD226 CD320 CD38 CD3E CD52 CD55 CD6 CD70 CD82 CDC20 CDC23 CDC34 CDC45 CDC7 CDCA2 CDCA5 CDCA8 CDHR1 CDK1 CDK2 CDK4 CDK5R1 CDK6 CDKAL1 CDKN1A CDKN1C CDKN2C CDKN2D CDKN3 CDT1 CDYL CEBPG CENPF CENPH CENPM CENPT CENPV CENPW CEP192 CEP55 CETN3 CFD CHCHD10 CHD8 CHI3L2 CHKA CHTF8 CHURC1 CISH CITED2 CIZ1 CKAP2 CKS1B CKS2 CLC CLCF1 CLDN15 CLEC2D CLIC3 CLIC4 CLPTM1 CLTB CMAS CMKLR1 CNNM3 COLQ COMMD10 COMMD2 COMMD4 COMMD8 COMT COQ4 CORO1B COXFA4L3 CPNE3 CPOX CPSF1 CPSF2 CPVL CREG1 CRNKL1 CRTAM CRTC2 CRYZL1 CSF1 CSF1R CSF2RB CST3 CSTF1 CSTF2T CTNNA1 CTNNAL1 CTSF CTSH CTSZ CX3CR1 CXCL10 CXCL16 CXCL5 CXCL8 CXCR2 CXCR3 CXCR6 CYB561D2 CYBA CYBB CYP1B1 CYP20A1 CYTH3 DAP DBF4 DCAKD DCPH1 DCPS DDA1 DDT DDX23 DDX28 DDX3Y DDX60 DDX60L DEF8 DEFA4 DGKZ DHCR24 DHFR DHX8 DIPK1A DLGAP5 DLL1 DMAP1 DNAJA4 DNAJB4 DNAJB6 DNASE2 DNM2 DOCK10 DOCK5 DOT1L DPEP2 DPH3 DPP3 DPP4 DPP9 DPYD DRAP1 DTHD1 DTL DTX3 DUSP16 DUSP4 DUSP5 DUSP6 DZIP3 E2F2 EBI3 ECT2 EEIG1 EGR1 EGR2 EGR3 EHD4 EIF1AY EIF4EBP1 EIF4G1 ELL ELOVL6 EMG1 EMP1 EMP3 ENC1 ENO2 ENPP5 ENTPD1 EPHA4 EPOP ERBB2 ERI1 ERMN ERN1 ERP27 ETHE1 ETNK1 ETS2 EYA3 F2R FABP5 FAM110A FAM111B FAM174C FAM177A1 FAM78A FANCG FANCI FANCL FARSB FAS FASLG FASTKD5 FBXL15 FBXL3 FBXO2 FBXO5 FBXO6 FBXW5 FCER1A FCGR3B FCN1 FCRL3 FDXR FES FEZ1 FGFBP2 FGL2 FHIP2A FKBP4 FOS FOSB FOXM1 FOXN2 FOXO4 FPR1 FRAT1 FRMD4B FUCA1 FURIN FUT8 G0S2 G6PD GADD45G GALE GALM GALNT10 GANAB GATA2 GBA2 GBP3 GCA GCHFR GCNT1 GEM GIMAP8 GINS2 GIPR GK GK5 GLB1 GLCCI1 GM2A GMIP GNA15 GNB2 GNGT2 GNL3L GNPDA1 GNPTG GNS GOLM1 GON7 GOPC GOT1 GPATCH4 GPN3 GPR132 GPR137B GPR171 GPR174 GPR183 GRAMD2B GRAMD4 GRAP2 GRK2 GRK5 GRK6 GRN GSDMB GSDMD GTF2A1 GTF3C1 GZMM H1-0 H1-10 H1-2 H1-3 H1-4 H1-5 H2AC11 H2AC13 H2AC14 H2AC18 H2AC4 H2AC6 H2AC8 H2BC12 H2BC21 H2BC5 H2BC9 H3C10 H3C11 H3C2 H3C7 H4C11 H4C13 H4C2 H4C5 H4C8 HADH HAGH HAPLN3 HAUS1 HAVCR1 HBB HCK HDAC7 HDC HDGFL2 HECTD3 HERC5 HERC6 HES4 HES6 HIVEP3 HJURP HK2 HLA-DPB1 HLA-DRA HMMR HMOX1 HNRNPA0 HOXB2 HPF1 HPGD HRAS HS3ST3B1 HSPA13 HSPA6 HSPB1 HVCN1 HYCC1 HYOU1 ICAM1 ICE1 ICOS IDO1 IFI44L IFIT1 IFIT2 IFIT3 IFIT5 IFNAR1 IFNG IFT52 IGFBP4 IKZF2 IKZF3 IKZF5 IL11RA IL12RB2 IL18R1 IL1B IL1RN IL24 IL2RA IL32 IL7R ILRUN IMPDH1 INAFM1 INO80E INPP5K INPPL1 INTS1 IP6K1 IPCEF1 IRAK2 IRF2 IRF4 ISCA2 ISYNA1 ITGA1 ITGA5 ITGA6 ITM2C ITPKB JAKMIP1 JAML JCHAIN JUNB KCNA3 KCTD11 KDM5D KEAP1 KIF11 KIF14 KIF15 KIF18B KIF20A KIF20B KIF2C KIR2DL1 KIR2DL2 KIR3DL1 KIT KLF11 KLF3 KLF4 KLF9 KLHL2 KLHL6 KLRG1 KNL1 KRCC1 KRT73 KRT81 LAG3 LAGE3 LAIR2 LARP4B LCN2 LDLR LDLRAP1 LEF1 LETM1 LFNG LGALS2 LGALS9 LGR6 LIF LIG1 LILRB2 LIM2 LIMD2 LIN7C LIPA LMNA LMNB1 LMNB2 LONP1 LPAR2 LPAR6 LPCAT4 LRRC8C LSM2 LST1 LTA LTF LY86 LY9 LYSMD2 LYZ MAD2L1BP MAD2L2 MAF MAF1 MAFB MAGEF1 MAGOHB MAGT1 MAN1A1 MAN1A2 MAN2C1 MAP1LC3A MAP2K2 MAP2K7 MAPK13 MARCHF2 MARCKS MAST3 MATK MAZ MBD3 MBD6 MBNL2 MCM2 MCM4 MCM5 MCOLN2 MCTS1 MDN1 MED11 MED12 MED15 MED21 MED7 MELK METTL26 MFN2 MFSD2A MGLL MIB1 MIDN MIF MIS12 MKI67 MLC1 MMP25 MMP9 MNDA MOGS MOV10 MPDU1 MPEG1 MPG MPND MPP1 MPV17 MPZL3 MRE11 MRM2 MRPL12 MRPL13 MRPL15 MRPL17 MRPL23 MRPL24 MRPL27 MRPL34 MRPL4 MRPL48 MRPL50 MRPL58 MRPS11 MRPS12 MRPS18A MRPS18C MRPS23 MRPS31 MRPS34 MRTFA MRTO4 MS4A3 MS4A7 MSH2 MSL3 MT1E MT1G MT1X MTERF3 MTFMT MTFP1 MTFR1 MTHFS MTMR12 MTPN MVP MX1 MXD4 MYBL2 MYC MYO15B MYO1F MYOM2 MZT2A NAB1 NAB2 NAGK NBEAL2 NCAPD2 NCAPG NCAPG2 NCAPH NCAPH2 NCF2 NCF4 NCOA5 NCR3 NDC80 NDFIP2 NDUFA13 NDUFA8 NDUFAF4 NDUFS7 NECAP1 NEIL1 NEIL2 NEK1 NEK2 NELL2 NENF NF2 NFE2L3 NFKB2 NFKBID NFKBIE NICOL1 NINJ1 NINJ2 NIPAL3 NIPSNAP3A NKAP NKRF NLRP1 NME1 NME3 NMUR1 NOC4L NOP16 NPM3 NR2C2AP NR4A1 NR4A2 NR4A3 NRGN NT5C NTNG2 NUDT1 NUDT14 NUDT19 NUDT22 NUF2 NUP188 NUP210 NUSAP1 NXT2 OAS1 OAS3 OASL OCEL1 OGDH OGFR ORAI1 ORC3 ORMDL3 OSBPL5 OSM P2RX5 P2RY10 PADI4 PAICS PANK3 PBK PCF11 PCLAF PCMTD2 PCNX3 PDCD5 PDE4B PDE6D PDGFA PDGFD PDZD11 PDZD4 PDZD8 PER1 PES1 PF4 PFKFB4 PFKL PGAP6 PGD PGGHG PGGT1B PGLS PGP PHAX PHF12 PHF19 PHF23 PHLDA1 PHTF1 PI4K2A PIGA PIGK PIK3CG PIK3IP1 PILRA PIM2 PIN1 PIP4P1 PIP5K1C PLAC8 PLAU PLAUR PLBD1 PLCB2 PLEC PLEKHF1 PLEKHG3 PLEKHO1 PLEKHO2 PLK1 PLK3 PLOD1 PLXNB2 PLXND1 PMEPA1 PMF1 PNMA1 PNO1 POC1A POFUT4 POLD2 POLH POLR1E POLR1F POLR2I POLR3K POP5 PPA2 PPBP PPDPF PPFIA4 PPIL1 PPP1R14B PPP1R3B PPP1R9B PPP4C PPP6R2 PRC1 PRCC PRDM1 PRDM8 PRDX2 PRDX3 PRIM1 PRKAG1 PRKCA PRKDC PRMT5 PRPF19 PRPF4 PRR5 PRR5L PRSS23 PRUNE1 PSAT1 PSENEN PSMB5 PSMD3 PSTPIP2 PTGDS PTGES2 PTGS2 PTMS PTPN9 PTTG1 PWP2 PWWP2B PYCARD PYCR2 PYGB PYGL PYGO2 RAB1B RAB20 RAB31 RACGAP1 RAD51AP1 RAD52 RAD9A RALY RAMP1 RAP1GAP2 RAP2A RAPGEF1 RARA RASGEF1B RASSF2 RASSF4 RB1 RBBP5 RBBP8 RBX1 REEP3 REEP4 RELB RELT RFWD3 RGL4 RGS1 RGS16 RHEBL1 RHOB RIGI RIPK1 RIPK2 RIPOR2 RNASE2 RNASE6 RNASEH2A RNF126 RNF144A RNF157 RNF19B RNH1 RNPC3 RNPEP RPA3 RPAP3 RPE RPL26L1 RPS4Y1 RRAD RRBP1 RRM1 RRM2 RRS1 RSAD2 RTF1 RTP4 RUNX2 S100A12 S100A8 S100A9 S100B S100P S1PR1 S1PR4 S1PR5 SAC3D1 SAP30 SBK1 SBNO1 SCD SCML1 SCML4 SCNM1 SCO2 SCRN2 SDAD1 SDC4 SDF4 SELL SEMA4A SEMA7A SEPTIN1 SEPTIN11 SERPINA1 SERPINH1 SERPINI1 SERTAD1 SERTAD3 SESN2 SETX SF3A2 SF3B4 SFTPB SGPL1 SGPP1 SH2B3 SH2D3C SH3GL1 SHLD1 SIAH2 SIGIRR SIGLEC10 SIK1 SIPA1 SIRAL2 SIRT1 SIRT7 SKA2 SKI SKIL SLAMF6 SLC12A7 SLC17A9 SLC1A5 SLC24A1 SLC25A39 SLC27A2 SLC30A1 SLC30A4 SLC39A11 SLC39A14 SLC40A1 SLC5A3 SLC5A6 SLC71A2 SLC75A1 SLC7A5 SLC9D1 SLCO4A1 SLFN11 SMAD7 SMC2 SMC3 SMC5 SMOX SNN SNRPA SNX9 SOAT1 SOCS1 SOCS2 SOCS3 SOS1 SPAG1 SPAG5 SPINK2 SPON2 SPP1 SPRY1 SPRY2 SRCAP SREBF2 SRM SSBP3 SSBP4 SSH2 ST8SIA4 STAP1 STARD10 STING1 STK40 STMN1 STRN3 STX3 SUCLA2 SUSD1 SVBP SYK SYNE1 SYNE2 SYNGR1 SYNGR2 SYTL2 TACC3 TADA3 TAF12 TAF13 TAMALIN TASL TBC1D4 TBX21 TCAF2 TCEAL1 TECR TENT2 TESC TESK1 TET3 TFEB TGDS TGFB1 THAP1 THAP5 THBS1 THEM4 TIA1 TIAM1 TIGAR TIMM13 TIMP1 TIPE2 TK1 TKTL1 TLK1 TM6SF1 TMED7 TMEM101 TMEM106C TMEM127 TMEM129 TMEM134 TMEM14A TMEM14C TMEM156 TMEM160 TMEM183A TMEM184C TMEM200A TMEM204 TMEM209 TMEM216 TMEM250 TMEM273 TMEM60 TMEM64 TNF TNFAIP2 TNFRSF11A TNFRSF1A TNFRSF25 TNFRSF4 TNFRSF8 TNFRSF9 TNFSF12 TNFSF14 TNFSF4 TNFSF9 TNK2 TNPO2 TNRC18 TOB1 TOP2A TOX TOX2 TP53BP2 TP53INP2 TP53RK TPP2 TPX2 TRABD TRAF2 TRAF3 TRAF4 TRANK1 TRAPPC14 TRIB1 TRIM28 TRIM58 TRIM59 TRMT61B TRPV2 TRUB2 TSC22D4 TSPAN13 TSPAN32 TSPOAP1 TTC32 TTC9C TTK TUBB1 TUBB2A TUBG1 TYMP TYMS U2AF1L4 UBASH3A UBASH3B UBE2C UBE2M UBE2S UBE2T UBLCP1 UBR2 UBXN2B UCHL5 UHRF1 ULBP2 UNC119 UNC93B1 UPF1 UQCC6 USE1 USP18 USP33 UTS2 VAMP2 VASP VDR VEGFA VEZF1 VHL VKORC1 VNN2 VPS36 VPS37B VPS39 VRK1 WBP2 WDR43 WDR47 WDR5 WDR6 WDR76 WDR77 WDR89 WHRN YEATS4 YIF1A YJU2 YKT6 YOD1 YPEL3 YRDC YWHAH ZBED1 ZBP1 ZC3H12A ZC3H13 ZC3HC1 ZEB2 ZFAND3 ZFPM1 ZFX ZFY ZFYVE28 ZMAT3 ZMAT4 ZMPSTE24 ZNF184 ZNF276 ZNF319 ZNF32 ZNF335 ZNF460 ZNF468 ZNF559 ZNF562 ZNF580 ZNF644 ZNF654 ZNF683 ZNF740 ZNF831 ZNRD2 ZWINT ZYX
Column: Table_4.xlsx-NK-Sheet_4_A_list_of_highly_plastic_genes_with_polarized_expression_in_NK_cells
Caption: Click here for additional data file

Paper: PMC10018129 (part 1 of 2)
